Paper: PMC7530017
Source: Rummagene, which extracts columns of genes from supplementary tables. Genes are given as human symbols even where the study used another organism, and not in the table's order.

Column: v1.xml-Table_2-Gene
Genes (8): GATA5, ROBO4, GATA6, MAT2A, NOTCH1, GATA4, ADAMTS19, SMAD6
